Source: Rummagene, which extracts columns of genes from supplementary tables. Genes are given as human symbols even where the study used another organism, and not in the table's order.

Genes (5): SDHA, SDHAF2, SDHB, SDHC, SDHD
Column: ERC-22-0157.nxml--Gene
Caption: immunohistochemistry (IHC)). In 13 patients, no tissue analysis has been undertaken (Fig. 4 and **Table 1**)  PitNETs reported in setting of SDHx variantsSDHBSDHDSDHCSDHASDHAF2

Paper: PMC9513646
